Source: Rummagene, which extracts columns of genes from supplementary tables. Genes are given as human symbols even where the study used another organism, and not in the table's order.

Genes (10): ATP5PF F8 F2 F7 F5 F12 F3 F11 F10 F9
Column: pone.0287573.pdf-0-NO; pone.0287573.pdf-1-Function; pone.0287573.pdf-2-Function; pone.0287573.pdf-3-Function; pone.0287573.pdf-4-Function

Paper: PMC10309640
